Paper: PMC5358421
Source: Rummagene, which extracts columns of genes from supplementary tables. Genes are given as human symbols even where the study used another organism, and not in the table's order.

Column: CMJ-130-703.nxml--Targeted_captured_gene_names
Caption: built the DNA libraries by following the Illumina's protocol, and then 307 deafness-related genes [**Supplementary Table 1**]  Targeted captured genes listSMSSNAI2SOBPSOD1SORBS1SOX10SOX2SOX9SPRY2ST3GAL5STRCTAF10TBX1TBX10TCOF1TECTATGFATGFB2THRATHRBTIMM8ATJP2TMC1TMEM220TMIETMPRSS13TMPRSS3TNCTNFRSF11BTMEM126ATPRNTRIOBPTRPV4TSHRTUBTYRP1UCNUSH1CUSH1GUSH2AUSP15VANGL2WFS1YME1L1
Genes (43): ABR, ACAN, ACTG1, ADPRM, AIFM1, AKAP12, ALDH1A2, ALMS1, AP3D1, APAF1, APOA1, AQP4, ATF2, ATOH1, ATP2B2, ATP8B1, AXDND1, AXIN1, BARHL1, BBS1, BBS4, BCR, BDNF, BMP4, BSN, BSND, CACNA1D, CACNB2, CACNG2, CASP3, CCDC50, CD36, CDH23, CDKN1B, CDKN2D, CEACAM16, CELSR1, CHD7, CHRNA9, EPHB1, HES1, MOS, OTOA

Column: CMJ-130-703.nxml--Unnamed_1
Genes (42): CKB, CLDN11, CLDN14, CLDN9, CLIC5, CLRN1, COCH, COL11A1, COL11A2, COL2A1, COL4A3, COL4A4, COL4A5, COL9A1, COL9A2, CPLX1, CRYM, DBH, DDR1, DIABLO, DIO2, DIO3, DLX2, DLX5, DMD, DNAH7, DNAH9, DPYS, DSPP, DVL1, DVL2, DVL3, EDN3, EDNRB, EGFLAM, EPHB2, EPHB3, ERBB4, ESPN, GSDME, PJVK, WHRN

Column: CMJ-130-703.nxml--Unnamed_2
Genes (44): ADGRV1, ESR2, ESRRB, EYA1, EYA4, FABP4, FAS, FBXO2, FGF20, FGF3, FGFR1, FGFR2, FGFR3, FIGN, FOXG1, FOXI1, FXN, FZD3, FZD6, GAS7, GATA3, GBX2, GFI1, GIPC3, GJA1, GJB1, GJB2, GJB3, GJB6, GLI3, GOT1L1, GPSM2, GPX1, GRHL2, GRID1, GRXCR1, GUSB, HAL, HES5, HGF, HMX2, HMX3, HOXA1, HOXA2

Column: CMJ-130-703.nxml--Unnamed_3
Genes (41): BLOC1S5, HOXB1, HS6ST2, IFT88, IGF1, ILDR1, ITGA8, JAG1, JAG2, KCNE1, KCNJ10, KCNMA1, KCNQ1, KCNQ4, KIT, KITLG, LAMA2, LARGE1, LFNG, LHFPL5, LMO4, LMX1A, LOXHD1, LRIG3, LRP2, LRTOMT, MAFB, MAP1A, MARVELD2, MCOLN3, MGAT4B, MITF, MKKS, MON2, MPV17, MPZ, MSRB3, MSX2, MTAP, MUC4, MUC6

Column: CMJ-130-703.nxml--Unnamed_4
Genes (44): MYH1, MYH13, MYH14, MYH2, MYH3, MYH4, MYH8, MYH9, MYO15A, MYO1A, MYO3A, MYO6, MYO7A, NAV2, NAV3, NDP, NDRG1, NEFL, NEU1, NEURL1, NEUROD1, NEUROG1, NF1, NOTCH1, NOX3, NOXO1, NR4A3, NTF3, NTN1, NTRK2, NTRK3, OC90, OPA1, OR2T4, OTOF, OTOG, OTOP1, OTX1, OTX2, PAX2, PAX3, PCDH15, PDE8B, PDSS1

Column: CMJ-130-703.nxml--Unnamed_5
Genes (44): BLOC1S6, PDZD7, PHEX, PMP22, PNOC, POU1F1, POU3F4, POU4F3, PROP1, PRPS1, PRRX1, PRRX2, PTK7, PTPRQ, RARA, RARB, RARG, RASA1, RDX, S1PR2, SCARB2, SCO1, SCRIB, SEMA3E, SERAC1, SERPINB6, SFTPC, SIX1, SIX5, SLC12A2, SLC12A6, SLC12A7, SLC17A8, SLC19A2, SLC1A3, SLC26A4, SLC26A5, SLC30A4, SLC4A11, SLC4A7, SLC9A1, SLCO2B1, SMAD4, SMPX

Column: CMJ-130-703.nxml--Unnamed_6
Genes (44): SMS, SNAI2, SOBP, SOD1, SORBS1, SOX10, SOX2, SOX9, SPRY2, ST3GAL5, STRC, TAF10, TBX1, TBX10, TCOF1, TECTA, TGFA, TGFB2, THRA, THRB, TIMM8A, TJP2, TMC1, TMEM126A, TMEM220, TMIE, TMPRSS13, TMPRSS3, TNC, TNFRSF11B, TPRN, TRIOBP, TRPV4, TSHR, TUB, TYRP1, UCN, USH1C, USH1G, USH2A, USP15, VANGL2, WFS1, YME1L1
